Source: Rummagene, which extracts columns of genes from supplementary tables. Genes are given as human symbols even where the study used another organism, and not in the table's order.

Genes (1349): TRIM23, FUS, ALDH16A1, PPCS, COPB1, ETFB, PSMC2, API5, SPAG1, HAT1, YWHAE, UNC45A, PRDX2, PPA1, PKP1, IMMT, RUVBL2, HSD17B10, RPL4, NAA50, CSNK2A1, RPS28, MAPK1, ETFA, EIF3CL, ACTN3, MOB1B, IGF2BP3, MSH2, PSMA2, ACTR3B, STXBP3, HSP90B1, PPA2, JPT1, DDX39B, PYCARD, UFM1, NASP, PSME2, BASP1, MCM3, CAT, EIF2S1, NDUFA13, YBX1, ACAT2, COXFA4, RAB2A, KARS1, ITGAL, CYFIP2, EEF1D, PLIN3, HPRT1, HMGA1, LDHB, ACO2, TUBA4A, PAK2, ERLIN1, EIF4A2, NME1, FDPS, AIMP2, HP1BP3, RAB11A, SF3B3, ZMYM6, TSR1, PEBP1, BSG, SFPQ, GANAB, SLC3A2, DPYSL2, SERPINH1, ASAP2, HSPD1, TMA7, WDR77, CLNS1A, RAP1A, ACADVL, HLA-A, PUS7, ANXA2, PFKP, ACTN2, TMED9, NAPRT, PSMA7, RIOK2, NAP1L4, ATP5F1B, SF1, TPM4, RPL10, AP1B1, AIMP1, PFKL, CSTA, LYN, ATP1A4, UBA1, PSMB1, DEK, STIP1, CTPS1, SMC1A, GAA, NUDT17, MDH2, KDM1A, SVIL, TWF2, DDX4, SEPTIN7, PMPCA, TMED10, TOR1AIP1, SNRNP70, RALYL, FARSA, SARNP, PPIAL4F, SMARCC2, RPS5, IMPDH1, TPP2, XRN2, KRT80, HINT1, SLC2A1, ITGB2, RPL19, RBM8A, SRP72, RPS6KA1, DDB1, AKR1A1, ALDH1A1, UBR5, RPL9, CCT7, MYH10, DHX15, USP10, AHSA1, HNRNPR, PTBP1, GSS, EP400, CAND1, FAH, PSMB2, H4C9, SNX2, TIMM13, ERP44, DTYMK, PSMA6, FCER1G, TRIM28, EIF5A, YWHAG, KRT10, PSMD8, CTSG, SRSF1, TKT, HSPA8, MRE11, PCBP1, CALU, CYCS, ACTR2, ZNF207, NDUFB4, ANXA7, GNB3, PKM, LGALS1, TMCO1, AZU1, DNM1L, UFC1, TOP1, IARS1, SDHB, CLTA, EEF1G, CPNE1, PSMC4, SNRPB, YWHAQ, EPRS1, CES1, CALR, TPM3, SET, HNRNPA0, S100A16, SURF4, COX5B, EEF1A1, PPP2CB, TIA1, HSPE1, HADHB, RAB7A, HSP90AB1, GLB1, PCNA, LMNA, SNRNP200, PRMT5, LYZ, ERP29, DPP3, PRTN3, ATP1A3, STT3A, ARHGAP1, SEC23B, AHNAK, AIP, GSTO1, EIF6, GAPDH, TPI1, HNRNPAB, ARF1, VPS4A, GBA1, ACP1, NCBP1, HCLS1, SSBP1, KPNB1, RPL3, DLD, MTHFD1, FUCA1, RPS17, RERE, PSMA3, IVL, FUBP1, NUCLEOLIN, PRKCD, SLC25A44, RPA1, TRIM25, PURA, SFN, ARL1, ARCN1, UBE2V1, RALA, SEPTIN2, PYGL, EIF3B, MBNL3, RANBP1, PRKCSH, VPS26A, ACTR3, PFDN1, HEXB, TBCA, TNPO1, RAB13, KRT28, SLIRP, PAK1, TARS1, CHMP4A, GOT1, RUVBL1, GSN, NSUN2, HNRNPH1, ABCF2, HERC5, ADSS2, MCM5, DDX1, GALK1, KRT2, GDI1, PHGDH, RBMX, NAGK, DECR1, IARS2, ERC2, MPO, PARK7, GLO1, RPL17, SRSF6, UQCRC2, ACSL4, DRG1, LTF, HNRNPM, RCC1, AHCY, PRPS1L1, LMNB1, TECR, NDUFS1, ARPC3, APRT, NMT1, RPL23, PSMB5, SUPT16H, RAB14, BTF3, CEP112, MACROH2A1, AP2M1, CLTC, GPX1, EEF1B2, ECM1, SYTL2, TAGLN2, ESYT1, GLA, IQGAP1, VCL, UBC, PITPNB, USP14, FABP5, NACA2, CSE1L, ENO1, NLN, NAT10, LARS1, LBR, STS, PAICS, OXCT1, ADAR, RPN2, KRT79, SRP68, PA2G4, KMT5B, GSTK1, DSC1, EHD4, SFXN1, GOLGA3, EIF3E, UBE2E1, CPSF6, TDRD7, IMPDH2, COPB2, RPLP1, USP7, SERBP1, TXNL1, CKAP4, PKN1, KPNA2, PSME3, LGALS9, RANGAP1, CNN2, TBCE, ACIN1, CRIP1, PAXX, SMARCA5, DBI, RPL12, RPS14, DNAJA1, SND1, RTCB, LRPPRC, RPL32, NDRG1, SEC22B, CYB5R3, DNAJA2, ATP6V1B2, SEPTIN9, DOCK2, HNRNPC, KRT16, DCXR, GNAI2, ALDH9A1, TYMP, HADHA, RPS23, INPPL1, HNRNPCL1, IQGAP2, HBA1, RPL27, PRPF19, SON, AHCYL1, H2AX, ZNF777, RPL38, ALYREF, VASP, HRNR, ATP6V1G1, DDOST, NME2, PPP2R5D, HCFC1, SF3A3, SAFB, CCT6A, PLBD1, ACTBL2, FSCN1, PPP2R1A, NNT, RTCA, SRI, RPLP0, FGFR1, SCCPDH, SCPEP1, ARHGDIB, PPFIA1, STRAP, UBE2L3, CBR1, NCSTN, EIF3C, PSMD13, RPL27A, LDHAL6B, ENO2, ESD, MYH11, HMGB3, SRSF2, SNRNP40, RPL21, BLVRA, RBM3, SCP2, UBE2I, XPNPEP3, STIM1, OLA1, CTSD, SPTAN1, CFL1, TM9SF2, IDE, UMPS, KRT6B, ATP2A1, CDK9, VARS1, SAMHD1, CHMP4B, COLGALT1, CSK, CORO7, NDUFS3, METTL2A, PPID, DARS1, SQOR, EIF3L, URB1, SUB1, SEC13, HNRNPA1, TUBB2A, RAB5C, NDUFB10, BANF1, DAZAP1, ILF3, NUP155, ATIC, PRRC1, DDX5, TTC1, C1QBP, RPL5, ANP32E, NSF, GCHFR, MAL2, MYH9, RBM14, JPT2, RPS15A, EIF4H, ANP32A, SRSF3, PLS3, HUWE1, HNRNPF, SNRPE, LYPLA1, ARMC8, EZR, HSPA9, NAA15, ARPC5L, TSN, SLC25A6, CAD, SNRPD1, RPL23A, RPL13, BTK, ILF2, COX4I1, SAR1A, PREP, LOC102724334, PABPC3, EIF3H, ACTA1, DDX3X, PSMA1, FHL1, FKBP2, RNPEP, EIF5B, PLPBP, ATP6V0D1, EVPL, RPL35, ATP5MF, PSMB6, PLEC, ECT2, CDC37, AP2A2, RPS29, PGK1, MAT2A, TOP2B, PKLR, MTDH, TUFM, FASN, VAV1, CSDE1, ATP5PB, SRSF11, GLRX, PRPS1, SMC2, GSTM1, XPO1, ACTN4, ALDH2, DNAJC8, EIF4A1, FLNC, ELOC, FOXP1, NUTF2, MCM6, RPL8, PSMB7, TCERG1, CLIC6, COPG1, ATP5F1D, EEF2, H1-5, DAB2IP, SLC25A1, SSR4, LGALS3, PLEK, KATNAL2, DTD1, SRP14, LGALS9C, AKR7A2, RAB1B, PPIH, HARS1, KRT78, EIF4G1, PSMA8, MAPRE1, ARPC5, RPL37A, PDHB, IDH2, CHI3L1, HMGB1, UQCRC1, SDHA, VDAC2, MACROH2A2, FKBP3, PDIA3, CORO1C, ZYX, STAG2, ARF3, RPL6, RPLP2, CDV3, RAB15, ELAVL4, RPS26, RAN, PDCD10, PABPC1, RARS1, PSIP1, RPL7L1, GRHPR, NUCKS1, RPL18, DBNL, ABCE1, TIMM8A, RNASEH2C, GNAI3, SNRPD2, PRPF40A, SARS1, SEPTIN8, UQCR10, H2BC15, GTF2I, ATP5F1E, PGM2, ANXA4, H1-1, NUDC, RPS18, RPS2, NFATC2, RPL36, CALM1, AP3B1, MYCBP2, RPL28, ATP1A1, CMPK1, MSN, ASS1, UGGT1, PRCP, YWHAZ, P4HB, RPS21, VTA1, CDK1, H1-10, PRSS1, CTNNB1, DDX39A, NUDT5, FH, RBM39, PPP1CA, SF3B2, ANP32B, FOXN2, PDHA1, DENR, PSMD11, CIRBP, RPS11, AP2B1, NCF4, RPS13, SRSF5, AK2, PHB2, SYK, EIF4G2, TRA2A, FLNA, HNRNPL, RPL18A, DCK, MCM4, GNL3, PSMD14, CTSZ, XRCC5, FERMT3, APEH, PSMB4, CAPRIN1, NUP205, IMPA1, TWF1, PNP, KRT19, LAMTOR1, DERL1, MYL6, UGP2, G3BP1, CTSA, CHORDC1, YOD1, ECH1, LRRC59, ARF4, HSPH1, CSNK2A2, KHSRP, KRT75, GNS, CTSC, CAP1, P3H1, PARP1, EIF3J, SEC11A, PDCD6IP, ATP6AP1, CAPNS1, PTPRC, RPL31, OTUB1, BUB3, STOML2, SF3B6, STAT1, PPP1CC, DNM1, MAT2B, HYOU1, NEK9, UBE2N, CCT5, RACK1, LMNB2, METAP2, RPS3A, PSMD1, SRSF9, TBR1, TOP2A, RPL11, COASY, NPM1, PSMA4, GGH, BLTP3A, PAFAH1B2, SYNE1, H2AC20, S100A9, SEC61A1, KRT14, ATP1A2, PPIB, EIF2S3, HMGN2, METAP1, SPCS3, NAP1L1, RPA2, FLG2, QARS1, CBX3, ATP5MG, RAC1, SH3BGRL3, CD44, ABHD14B, IGF2BP2, SAP18, HSPA5, ARHGEF2, RBBP7, RPL7, MICAL1, TRAP1, PRPF8, RPL39, PRDX4, HSP90AA1, RPS27, RBPJ, PPIA, SKIC8, ERLIN2, TUBA8, CBX5, LDHA, PRDX5, EIF1AY, DIS3, PABPN1, GPI, HBS1L, HMGN5, SF3A2, DR1, LAMP2, CTBP2, MCTS1, PSMC1, CCT2, VDAC1, CSNK1A1, PSMD2, LGALS7, SMAD9, SLC25A3, HEXA, GNPDA1, SRPRA, SLC25A11, THNSL1, GMPS, CSTB, G6PD, MTPN, BZW2, IPO7, PSMC3, SLC2A5, HSPA4L, PSMD6, FUBP3, CNPY2, ALDOC, PHB1, HMGB2, PSMG1, TUBA1B, NRAS, MDH1, BKGD, RPS8, ATP5F1C, PSMB8, ATP6V1A, CHID1, MT-ATP6, PRMT1, NUP210, ALB, ACTB, GSPT1, EIF3F, SYPL1, PSMA5, MYO1F, VDAC3, RPL29, EFCAB5, NACA, ATP5ME, FOXC2, LCMT1, SUMO3, IDH3A, PGAM5, LAP3, SNRPA, CCAR1, BLMH, RAB39A, VAT1, PSMD3, SYNM, CLIC1, PACSIN2, RAB32, PSMD4, EIF2S2, ATG3, GRB2, TOMM40, KHDRBS1, DSP, CCDC124, GRK2, CS, NAA10, UBE2D3, DUT, ANXA1, ALOX5AP, PRKDC, NEDD8, SMAP2, DDX6, DSTN, RPL26, PLD3, TMSB10, RPL24, YTHDF3, SLC25A24, PRDX6, MCM7, EFHD2, JUP, PLOD3, LMAN2, RPS4Y1, SNRPD3, H3C14, TMEM33, ABCF1, PUF60, LAMTOR5, ZMYM3, YWHAB, GNB1, SNRPA1, KRT8, RAB35, PSPC1, SNU13, HSPA4, KRT7, GART, YWHAH, EIF4E, H2BC11, RNH1, PTPN6, CBX1, CYRIB, MT-CO2, DRG2, RHOG, RPS3, ATP5MK, ACTG2, LARP7, TXNDC17, ARPC1B, MAPK14, PPP1R7, VAPA, ST13, PTDSS1, EIF4A3, ACAT1, PSMB9, TXNDC12, GDI2, ATP5PD, CDC42, DSG1, VCP, RTRAF, RPS24, ARPC4, GCFC2, SUN2, ANXA5, AARS1, PSMC6, RPSA, TMX1, MANF, KRT76, RPS10, KRT1, PPT1, ATP5F1A, NDUFAF7, S100A11, PRDX3, H2AC14, SRM, HNRNPA2B1, DHX9, XRCC6, ELAVL1, CAPG, DNAJC7, TCEA1, ACADM, SH3BGRL, RPF2, RPL30, UBA2, CAMK2D, HNRNPDL, EIF4E1B, CCT8, ACAD9, RPS7, PBDC1, ALAD, GSTM3, RPL15, APEX1, LCP1, STMN1, GARS1, NONO, KRT77, NUP160, ANXA6, IDH1, PLCG2, POLR1A, NUCB2, ELOB, PLCL2, RAB3B, PLP2, CDK6, ACOT7, SSR1, PPP1CB, RAB33B, NHERF1, ARHGEF12, CPM, MRTO4, PTMA, PDCD6, DUSP3, RPS20, NOP56, TXN, NFIB, S100A6, FBL, MYH14, LASP1, RECQL, ABCD3, EFTUD2, TUBB2B, PRDX1, HNRNPU, SYNGR2, CRMP1, PTBP2, GLUD1, ERCC6, HSD17B12, DNAJB1, PTBP3, RPS6, PRKACB, SEC31A, RCC2, NID1, DAD1, RAC2, LRRC47, HADH, TUBB, SHMT2, MATR3, GFPT1, NUDT21, MYL12A, PABPC4, CAPN1, FLNB, RPL36A, GBE1, ME1, SSRP1, ACTL6A, PPL, CKMT1B, CPSF7, U2AF1, CCT6B, H1-4, MYDGF, SSB, CA2, RPL7A, RRM1, COPA, VIM, CACYBP, NARS1, RPL22, COX5A, TTLL12, PFN1, H2AC25, TOP1MT, DHCR7, PCMT1, TPM2, USP28, PAFAH1B1, GFUS, IMP4, GNA12, BZW1, EIF5A2, VPS35, HBD, RPL35A, H2AZ1, FLII, S100A4, TIPRL, RPS25, HLA-B, TARDBP, RPS15, PDAP1, DYNC1H1, FARSB, TPP1, UBAP2L, GCN1, HNRNPH3, QSOX1, DDX21, VAMP8, PSMD12, SEC63, RPS9, YARS1, RPRD1B, ERAP1, SMC4, ARPC1A, PCNP, ACO1, DDX50, SRSF7, IMPA2, DDX46, HDGF, PGAM1, DNM2, SF3B1, RPS4Y2, USO1, COTL1, AP1M1, CAPZA2, RSL1D1, RPS16, IPO5, DNMT1, CLU, RPS6KA2, RPL10A, HDGFL2, VPS13A, HSPB1, ILKAP, SLC25A5, EMG1, KRT5, TUBB4A, POF1B, RPL14, H2AC21, RPL34, EDF1, RAP1B, ADAM17, NIBAN2, MRPL12, CCAR2, LRBA, ZMPSTE24, PPM1G, DDX17, CYRIA, GLOD4, LAMP1, SERPINB8, RPS12, TK1, HNRNPA1L2, TMEM109, ACTN1, S100A8, KRT9, HSD17B4, CORO1A, PFDN2, CANX, PCBP2, ARG1, ANXA11, CSRP1, KRT81, MEF2D, HNRNPK, ATP5PO, RAB2B, GGCT, ADSL, SDCBP, KRT6A, KIF21B, CTSB, LSM3, ATP2A2, PAK3, LGALSL, MGST2, PRSS3, PSMD7, RBBP4, EMC1, LUC7L2, POTEF, ARF6, MGST3, PEPD, CCT4, ME2, HSPA1A, ESYT2, RAD23B, SNX3, NANS, SRSF10, EWSR1, DDX19B, RAB6A, CPNE6, DRAP1, NPEPPS, GNAT3, MTREX, ARHGDIA, GSTP1, ASAH1, UPF1, SMC3, DDX18, NAXE, RPS19, EEF1A2, HNRNPA3, ALDH7A1, NDUFS8, DSC3, WDR1, TUBB4B, TCP1, DPP7, RAB1A, GMFG, EIF3A, EIF5, HDAC1, NAPA, ARF5, RTN4, NOP58, FEN1, LSM6, CAP2, AP2S1, MCM2, ALDOA, TPD52L2, TOLLIP, KRT37, TRA2B, PSME1, H1-0, TUBB6, ETF1, PCYOX1, TLN2, PDIA6, MNDA, GSPT2, S100A14, RAB5A, DARS2, EIF3D, RPIA, NDUFV2, ARPC2, EBP, CNN3, CLHC1, TALDO1, LUC7L, PSMB3, RAB10, RPS4X, LONP1, ENSA, TAF15, CAPZB, AGR2, PGD, SLC75A1, DCPH1, TLN1, CCT3, COX7A2, AP1G1, SYNCRIP, ATP1B3, LSM8, RPL13A, CORO1B, SF3A1, PGLS, TMPO, CPNE3, STMN2, PDIA4, RO60, RFC5, SRRM2, H1-6, CAPZA1, MTA2, POLD1, RPN1, CRKL, HNRNPD, MAT1A, ARL8B, DCD, TPT1, RAB11B, RALY, ACLY, HSPA6
Column: 41467_2024_49651_MOESM5_ESM.xlsx-Two-sample_mod_T-id_mapped

Paper: PMC11231172
